Paper: PMC6537086
Source: Rummagene, which extracts columns of genes from supplementary tables. Genes are given as human symbols even where the study used another organism, and not in the table's order.

Column: CAM4-8-2675.nxml--Predictors
Caption: These 1**2**  Multivariate Cox proportional hazards regression model for disease–specific survivalGene nameBRD8CCL25CMTM3FPR1GDF10LEPR
Genes (6): BRD8, CCL25, LEPR, FPR1, CMTM3, GDF10
